Paper: PMC10286497 (part 3 of 3)
Source: Rummagene, which extracts columns of genes from supplementary tables. Genes are given as human symbols even where the study used another organism, and not in the table's order.

Column: 40478_2023_1599_MOESM4_ESM.xlsx-Only_in_pons-Unnamed_1
Genes (182): ACO1, ACTN1, ACYP2, AGFG1, AKR1A1, ALAD, ALDH1B1, ALDH1L1, ANXA4, API5, APOE, ARCN1, ARHGDIA, ARHGDIB, ARHGEF2, ARL8B, ATAT1, ATP5F1B, ATP5F1E, ATP5IF1, ATP5ME, ATP5MG, ATP5MK, ATP5PD, ATP5PO, ATP6V1G2, BLVRB, C3, CAPG, CARS1, CBX3, CCAR2, CDC42EP2, CDK18, CHCHD3, CHCHD6, CHMP2B, CLIC1, CLIC4, CNN3, CNPY2, COA3, CORO1A, CORO1C, COX5A, COX5B, COX6C, COX7A2L, COX7C, CRK, DDAH2, DDX1, DDX39B, DDX6, DEK, DHX15, DNAJB2, DNAJB6, DNAJC8, EEA1, EIF3A, EIF3B, EPDR1, EPRS1, FGG, FIS1, FKBP2, FKBP4, FSCN1, G3BP1, GLOD4, GSTO1, GSTP1, HBB, HIBCH, HIGD1A, HNRNPD, HNRNPH3, IGSF8, ILF2, ILF3, INA, IPO5, IQGAP1, KCTD12, LCP1, LRRC59, LTA4H, LYPLAL1, MAP1LC3B, MAP6D1, MAPRE2, MMUT, MPI, MRAS, MVD, MYG1, MYO6, NAMPT, NANS, NARS1, NCAN, NDUFA1, NDUFA12, NDUFA13, NDUFA2, NDUFA6, NDUFA7, NDUFB1, NDUFB2, NDUFB3, NDUFB4, NDUFB6, NDUFS5, NDUFS7, NEFL, NEFM, NIBAN1, NIN, NONO, NOS1, NUDC, NUDCD2, OGA, PAK2, PAK3, PBXIP1, PCK2, PFN1, PHB2, PPA1, PPME1, PRDX3, PREP, PSIP1, PTK2, PTPRZ1, PUF60, PURB, PYGB, RAB18, RAB6A, RAB6B, RABIF, RARS1, RBM39, RO60, SAE1, SAMHD1, SCIN, SERPINA1, SF3B2, SNX5, SRP54, SSB, STIP1, STMN1, STMN2, SVIP, SYNCRIP, SYP, TAGLN2, TARS1, TFRC, TIMCC, TKFC, TLN1, TPP2, TUBB2A, TUBB2B, TUBB3, TUBB4B, TXNRD1, UBA1, UBAP2L, UBL4A, USP7, VCL, XPO1, XPOT, XRCC5, XRCC6
